Paper: PMC11677753
Source: Rummagene, which extracts columns of genes from supplementary tables. Genes are given as human symbols even where the study used another organism, and not in the table's order.

Column: pharmaceuticals-17-01695.nxml-Table_1-Id
Genes (6): FAM114A1 PIGR SLC35A2 SRGAP2 TMEM63C TP53I11

Column: pharmaceuticals-17-01695.nxml-Table_2-Gene
Genes (7): FAM114A1 GAPDH PIGR SLC35A2 SRGAP2 TMEM63C TP53I11
